Gene lists read by software from the paper's tables and supplementary files (Rummagene). Names were converted to human gene symbols, whatever the organism studied; row order is not kept.

Genes (129): LRRC45, HAUS3, PLK2, CDK1, WRAP73, SCLT1, CDK5, NUF2, PAFAH1B1, ARL6, NIN, MAPRE3, KATNA1, DYNC1LI1, CSNK1D, HSP90AA1, TACC3, TUBGCP5, ANKRD26, TUBGCP3, RYBP, LZTFL1, MAPRE1, PLK1, CEP290, CEP76, TUBGCP4, KLF3, NDE1, MRFAP1, CLASP1, PIBF1, SH3GLB1, UNC119, CDK6, PRKACA, KIF2A, POC1A, UBE2K, RP2, TUBG1, HOOK2, BCL2L2, SUMO1, ODF2, DYNC1I2, CCP110, CDK4, CTBP1, TTLL6, CEP63, SFI1, CDKN1A, ARL13B, CEP135, CETN3, NEK8, QKI, POC5, AKAP9, NEK2, POC1B, CEP57, HFM1, PPP2R3C, HAUS1, PSMD5, SPAST, PPP2R1A, HAUS6, MORF4L1, TUBE1, USP37, IFT20, VAMP3, PRKAR2A, HAUS4, BBS5, MIS12, SAXO6, BBS1, LSM2, HDAC6, SARNP, CEP70, NEDD9, DCTN1, PRKAR2B, EXOSC1, TUBB, IKZF5, DCTN2, TCTN1, MOB1A, LDLRAP1, CEP89, TUBA1A, B9D1, S100A1, HAUS7, SSNA1, CDT1, TUBB4B, PCNA, BTG1, PLK4, ARL2, BRMS1, CCND2, ACTR1A, CSNK1E, HAUS8, DCTN3, S100P, NME7, TPX2, BNIP3, NEDD1, STX4, TSG101, PSMC1, TTLL3, YWHAE, TBC1D31, TUBA1B, RBBP4, GMNN, SPC25, YWHAG
Column: MSB-12-863-s004.xlsx-Table_EV2_CENT_interactions-Unnamed_1
Caption: space with the union of the HI‐II‐14 and Lit‐BM‐13 datasets, Rolland et al, 2014; **Table EV2**  Table EV2  Click here for additional data file

Genes (136): CLASP1, TACC3, TTLL3, ANKRD26, MOB1A, TUBA1B, SCLT1, ODF2, ARL13B, HAUS4, USP37, DCTN1, TUBGCP3, IFT20, KATNA1, CEP68, NEK8, SPC24, POC5, NME7, NEK2, UNC119, AGBL5, RING1, SP100, UBE2I, LZTFL1, BBS4, MTA1, HAUS8, CEP41, CEP70, TUBA1A, BBS5, IFT54, ACTR1A, CETN2, NEDD1, CEP120, PIBF1, FHL3, VAMP2, PAFAH1B1, CEP63, HAUS1, YWHAG, YWHAE, MAPRE3, CNOT7, BBS1, POC1B, CEP72, RBBP8, MAPRE1, CDKN2D, PLK1, CEP89, ARL2BP, CNTROB, PSMD2, CCND3, AKAP9, DYNC1LI1, HDAC6, HAUS2, CDK1, SSNA1, HFM1, PCNA, MRFAP1L1, CSNK1E, WRAP73, CEP55, PCM1, NMI, IKZF1, HAUS6, TUBE1, CDK5, CEP57, LSM3, STX4, B9D1, CETN3, TUBGCP4, DCTN3, RP2, CSNK1D, SPC25, ARL6, HAUS3, TUBG1, PPP2R3C, BIK, DYNC1H1, MIS12, PRKAR2B, SAXO6, SPAST, RBPMS, TUBB, PRKACA, NPHP4, GMNN, DYNC1I2, MORF4L1, PLK2, HAUS7, CEP290, TTLL6, HOOK2, S100A1, POC1A, PSMC2, KIF2A, HSP90AA1, NEDD9, CEP76, AP2B1, DYNLL1, CEP43, TUBB4B, LRRC45, PRKAR2A, TMEM216, EXOSC5, BNIP3L, S100B, CKAP5, NUF2, TPX2, DCTN2, SH3GLB2, SFI1, CDK4, PPP2R1A
Column: MSB-12-863-s004.xlsx-Table_EV2_CENT_interactions-Unnamed_3
Caption: space with the union of the HI‐II‐14 and Lit‐BM‐13 datasets, Rolland et al, 2014; **Table EV2**  Table EV2  Click here for additional data file

Genes (66): MAD1L1, CDK4, PAX3, TCF7L2, PSMD5, RBBP8, NEK6, ZBTB16, CSNK1D, CREB3L2, TFG, S100P, PICALM, TFEB, CDC20, NR5A1, TUBA1C, PCM1, NCOA4, TACC3, SUPT4H1, TP73, MEF2A, NUTM1, UCHL5, S100A1, PIK3CB, FANCG, EWSR1, TRIM27, CDKN1A, LSM2, BCL6, BCL2L2, RBL2, VIM, CCND1, TFPT, TSG101, PPARG, MRFAP1, SS18L1, BNIP3, RUNX1, SUPT5H, POLR2A, DES, PATZ1, CHEK2, PDE4DIP, IKZF5, CDT1, PRPF31, UBE2K, CTBP1, SMAD3, PLK4, TCL1A, SH3GLB1, MORF4L1, CDK6, AFF4, SMAD4, CDC25A, EXOSC1, FOXM1
Column: MSB-12-863-s004.xlsx-Table_EV2_CCC_interactions-Unnamed_1
Caption: space with the union of the HI‐II‐14 and Lit‐BM‐13 datasets, Rolland et al, 2014; **Table EV2**  Table EV2  Click here for additional data file

Genes (55): MAML2, FHL3, TFG, PSMC2, LSM3, NEFL, STX4, PAX8, HIP1, MORF4L1, NUTM1, CCND1, TRIM27, MRFAP1L1, CCND3, CCNJL, TEX11, PYCR1, TACC3, SMAD4, REL, PLK4, ZNF384, SH3GLB2, S100A1, CCNDBP1, ADRM1, TP63, SUPT5H, RUNX1, LNX1, IGL, RBPMS, UBE2I, PCNA, IKZF1, PICALM, BAP1, TUBA1A, PIK3R1, BIK, VIM, KDSR, MAD1L1, S100B, ABI1, EXOSC5, CEP55, CDK4, CDKN2D, SRC, BIRC5, BNIP3L, RBBP8, PIAS1
Column: MSB-12-863-s004.xlsx-Table_EV2_CCC_interactions-Unnamed_3
Caption: space with the union of the HI‐II‐14 and Lit‐BM‐13 datasets, Rolland et al, 2014; **Table EV2**  Table EV2  Click here for additional data file

Genes (344): SLC25A6, PTPRS, GATA1, MECOM, PEX19, GALK1, EXOC8, KRTAP13-1, CDKN2D, MAGEA1, RPL22, TPM3, LAT, MAGED1, PPP3R1, KLF6, YJU2, SCNM1, WDR62, ATF3, HLA-DQB1, AKT2, RBM4, ARL6IP6, HSFY1, XIAP, FHL3, TIMCC, SET, LSM3, CA1, SUMO1, MED1, RPS27L, ROPN1, DCP1A, PER1, BUB1B, RINT1, MCM7, MEOX2, LGALS14, NTAQ1, BCL2L1, CBLC, SHMT2, IHO1, BIK, ZNF250, ERBB3, S100A7, GCG, GADD45A, RHOC, SLC39A6, AFF4, DDX6, PIAS1, LMO3, TRA, TEAD4, SGTA, TCF7L2, TFCP2, TRAF6, MORF4L1, CASP2, BCL7A, PPP1R16B, SUPT4H1, CDK2, BIN3, MIIP, PRKAB2, POLR3GL, ERG, ZNF440, GPANK1, HLF, SAP30BP, HDAC1, SYCE1, POLE4, RPA2, ARNT, LASP1, ZNF331, DAXX, NUP37, ZGPAT, RBBP4, STX4, BCL2L2, LMNA, ADRM1, HPCAL4, PAX8, CBY2, MORN3, CCHCR1, FHIT, DDB2, S100P, MTUS2, CTBP1, CXCL1, SH3GLB2, POU2F2, MDM4, VAMP2, ASS1, KPNA6, GRB2, CASP9, PMS1, MYD88, HCLS1, CCND2, POGZ, TFEB, MRPL43, CREB1, PSMF1, CCT3, DVL2, FOS, FANCG, GRAP2, PSMC2, PICALM, PEX16, FAM90A1, TSG101, SDCBP, SSX2IP, MED4, MARCO, GCDH, ARF1, BCL6, TBC1D7, AKT1, MAX, CCNG2, LNX1, KHDC4, PNMA1, DRAP1, CRADD, SDCBP2, NMI, GOLGA2, IGF2, MRPS6, TCHP, NF2, SIAH1, SMAD4, CARD9, MLST8, UTP14C, CXCL11, KASH5, GINS3, UBE2I, LAMP2, ZBTB16, ATIC, CDK6, VILL, RARA, LUM, HSD17B14, U2AF1, ITPA, CDKN1A, BCAS2, MDFI, TLE5, CNOT7, GTF2F2, MKRN3, CRK, CNN1, IMPA1, RAF1, ATM, NECAB2, CCND1, NUP62CL, ENOX1, CHCHD7, CREB3L2, SEMA4G, WT1, BOC, BYSL, CDC23, SP100, KLF3, SH3GLB1, BEND7, DDIT3, CARS1, NFIB, LENG1, TRAF1, SFN, RAC1, GMCL1, RHOA, ARL2BP, MRFAP1L1, EMILIN1, MLH1, MRPL53, IKZF3, SCYL1, ATP6V1D, PMCH, SRGAP3, BCOR, RELA, GPRASP2, FUBP3, PARD6B, S100A1, SIPA1L2, ETV1, NRG1, TCL1A, TFPT, TRAF4, UCHL5, DZIP1L, ATP5PO, GTF2F1, ZC2HC1C, GOPC, CANX, PRPF31, TEAD2, RAD51B, PPP1R1A, PDE4DIP, PIN4, ORC4, PSMD5, PCM1, MAOB, DNAJA3, PTK2, MRFAP1, DBN1, BNIP3L, CTBP2, UVSSA, LMO1, S100B, OTX1, NDRG1, KHDRBS2, MRPL12, EBF1, LCP2, PLXNA4, PIK3R1, CANT1, ZNF410, HRAS, DDX55, AKAP9, PPP3CA, PSME3, ARFIP2, VAV1, DLX4, BAD, L3MBTL2, STAMBPL1, NFE2L1, BATF, STK11, TM4SF4, PEX3, FBXL18, KLHL6, RBPMS, NCOA4, FKBP3, VAMP3, DNM2, LSM2, SUPT5H, IGL, ZNF581, TP53, CXCL13, NDFIP1, CDK4, CD151, NRF1, HIP1, FOXP1, RBM15, TFIP11, CCNDBP1, CRX, PRCC, DDX39A, NQO2, PARVG, RBMX, CD58, MCCC1, NAGK, CA8, IFRD2, WWP2, GARIN6, TAF6L, STK25, TIRAP, LDLRAP1, CLEC7A, EAF1, PSMB2, FOSL2, FAM161A, CRTC3, NUDT4, POP7, DR1, CD81, SNRPB2, LIN37, ELF4, CCND3, ARL2, PDGFB, BNIP3, ARL16, GMPPA, ARSA
Column: MSB-12-863-s004.xlsx-Table_EV2_CV_interactions-Unnamed_1
Caption: space with the union of the HI‐II‐14 and Lit‐BM‐13 datasets, Rolland et al, 2014; **Table EV2**  Table EV2  Click here for additional data file

Genes (466): KLHL12, PGAP2, NUDT4, SENP2, SRGAP3, HNRNPH2, CXCL1, NCBP2, CTBP1, MRFAP1L1, PSEN2, DR1, HCLS1, SCYL1, MTUS2, BCL7A, PLXNA4, POLR3GL, PAX8, PSTPIP2, FAS, SMAD4, RAD23A, CRX, FOSL2, STK25, PSMD2, ERC1, ARL2, NT5E, TCL1A, SYT16, PICALM, RPL9, ORC4, ZBTB16, CCNG2, TRAF4, UTP14C, ACSS2, CTBP2, PAX7, MNAT1, FGFR2, HLA-DQB1, BCL6, CEP55, TRA, TCF7L2, XIAP, BNIP3L, IL2, GRIK2, GABPB2, PSMD5, ACVR1, SUMO1, BMP5, DDIT3, BTC, LMBR1L, GINS3, DVL2, ZNF331, PDE4DIP, PEX16, MRPL12, FOXP1, FABP4, CEP43, RBM4, PEX14, ARL2BP, CA2, HLA-B, GPANK1, HMGB1, IMPACT, TLE5, CCHCR1, POU2F2, CGA, CREB3L2, KPNA6, PDGFRB, ATM, PPP3CA, ROPN1, TFPT, SAP30BP, KLF3, TFAP2A, RAN, FHL3, MORF4L1, HBB, BRD4, H1-2, MORN3, WWP2, TRAF6, NUDT2, MAGEA1, NDFIP1, IFRD2, ZCCHC9, PSMB2, PEX11B, HNRNPK, HNRNPLL, TIMCC, DNAJA1, NAGK, MIIP, DCP1A, CADM3, BCAS2, PPP3R1, BNIP3, BYSL, RAF1, POGZ, TFIP11, FAM161A, GAS7, POP7, AKT1, STX5, PIAS1, MRPL53, CXCL11, SARNP, LAMTOR3, SH3GLB1, RBMX, CCND2, ARHGAP26, KASH5, P2RY6, PER1, GMPPA, DDB2, NFE2L1, CA1, ZNF350, EXT1, PSMF1, IGF2, PFDN2, ZNF410, PTPRS, CLEC2D, NRG1, IFIT1, BTG1, PRPF31, ZGPAT, UBE2K, BRD3, SYCE1, DNAJA3, SUPT5H, TM4SF4, BATF, UBE2I, SEMA4G, RYBP, CDK4, RIPK2, ETV5, CRTC3, APOD, PIN4, MEOX2, FEN1, IKZF3, FUBP3, LMO3, HDAC7, RFC5, KLK2, MCM10, CLEC7A, SMAD1, WDR62, ELF1, KLF6, MBIP, TIRAP, MAGED1, RNPC3, NFIB, CD274, ABCF3, MKRN3, FBXL18, LHFPL6, ARL6IP6, MARCO, BEND7, WIF1, GATA1, S100A7, SNRPB2, CDKN2D, ITK, NCOA4, BAD, RBPJ, TNFSF10, FCRL4, ITPA, CBLB, CCND3, ZC3H18, MAX, PRKAA1, CHCHD7, FBLIM1, BOC, PRRC2B, KHDC4, IL21R, EBF1, SUPT4H1, GEM, ZNF581, CRIPT, TET2, BRCA1, DDX39A, ARMC1, LNX1, NUP37, KHDRBS2, CCNDBP1, NEFL, LCP2, S100B, DAXX, STMN2, HLA-DMB, GPC3, IGL, CFAP36, STAC3, L3MBTL2, AKT2, CLP1, FABP5, GATAD2B, GTF2F1, HBZ, CTCF, BCOR, MLST8, SDCBP, RBM15, RHOC, CNN1, FKBP3, CANT1, ARFIP2, BUB1B, CASP7, PDCD1LG2, LENG1, BTRC, AP2B1, S100A1, MLLT11, RAD51B, YJU2, RACK1, RARA, CD2, WDR5, ATP5PO, STK11, LGALS14, PCNA, VILL, AKAP9, VEGFD, PEX19, SP100, ZKSCAN4, UGGT2, RBPMS, NDRG1, SKP1, PPP1R1A, GTPBP10, FOS, NFE2L2, ZBTB35, NR3C1, RBFOX2, LNX2, CCND1, SSX2IP, DDX55, LIN37, TP53, HSD17B14, BAP1, EZH2, CD151, PNMA1, EIF3K, FAM90A1, CARD9, MCM5, ARNT, EXT2, BCL2L2, CCT3, TCHP, RACGAP1, PARVG, LSM2, VAMP3, CASP9, BIK, RBBP4, NAT2, DEUP1, LGALS3BP, SMAD3, SDCBP2, TSTD2, TPM3, EZR, LMNA, ZC2HC1C, BRIP1, FANCG, RAB3IP, THRAP3, MIOS, MTA1, SGK3, RPS27L, LCP1, RIC3, PEX3, EAF1, TAF6L, LYPLAL1, CANX, PPP1R16B, CRK, FHIT, LASP1, ATP6V1D, EMILIN1, SLC22A15, ARSA, GRB2, SRSF2, ARF1, CDK6, JAKMIP2, LDLRAP1, GALK1, DRAP1, GRAP2, MRPL43, PIK3R1, CARS1, RELA, CA8, OMD, BCL2L1, PSME3, AFF4, PDHB, MYD88, PTK2, FGF1, FBXO11, DBN1, ERG, MSH2, DNM2, DNMT3A, NAALADL2, CASP2, TRAF1, CBY2, OTX1, L3MBTL3, RGR, HSFY1, PARD6B, PSMC2, HLA-C, NQO2, NECTIN2, MED1, LSM3, SIAH1, NECAB2, MDFI, WT1, CNBP, ERBB3, OSM, VAV1, KDSR, HDAC1, PSMC1, CXCR2, FANCC, KLHL6, LAT, SHMT2, NDP, CD160, FABP7, GADD45A, ADRM1, SERPINB3, SLC35G2, CXCL13, MUC7, DLX4, NONO, SKP2, MLH1, RBM3, MDM4, POLE4, MECOM, RINT1, PDGFB, PTCH1, DZIP1L, TEAD2, SIPA1L2, MFAP1, CDKN1A, PRCC, IMPA1, KRTAP13-1, GOLGA2, SFN, NDC80, UVSSA, ATIC, TEAD4, MCM7, PDGFRA, FAM124A, BRMS1, IHO1, RAC1, HLA-A, MAP2K5, B2M, GMCL1, SDC4, GARIN6, OLA1, CKB, SH3GLB2
Column: MSB-12-863-s004.xlsx-Table_EV2_CV_interactions-Unnamed_3
Caption: space with the union of the HI‐II‐14 and Lit‐BM‐13 datasets, Rolland et al, 2014; **Table EV2**  Table EV2  Click here for additional data file

Genes (455): FIBIN, BCL2L2, NAGK, SCML4, SUPT5H, KRTAP13-1, CRADD, IGL, NDRG1, USP30, GATA1, ZNF440, WDR17, EAF2, PPP1R1A, TDP2, NEDD9, ROM1, CCND2, RNF220, TAB1, ROPN1, LDLRAP1, DLX4, MYL7, SCO2, BCAS2, FHIT, BCOR, ZNF250, DDIT4L, TIFA, BCL10, HIP1, TCF7L2, AP2B1, LIN37, CBX5, TOM1, MDM4, ARHGAP26, KLF12, CASQ1, PLRG1, DHX32, NIP7, CCND3, XIAP, ZGPAT, MEIS2, EXOSC4, POLR1C, FAM90A1, ARL16, TRAF1, PTGES3, BANP, HMGA1, TMEM11, ARHGEF5, AKR1C2, FANCG, CNN1, ZNF593, ARMC7, LMO3, NFIB, RAC1, RHOC, EMILIN1, SKP2, PHETA2, CDR2, MRPS28, TEAD2, GADD45A, DAXX, NME6, GOPC, SMAD4, GRB2, GALK1, MRPL11, SH3GLB2, RBM4, SLC46A2, TCF12, EMD, NSG2, USP6, STEAP1, SERTAD3, TRAF4, LAT, TNFSF4, SGTA, DCAF10, TBC1D7, IFIT1, CBLC, RINT1, L3MBTL2, RNF138, UBE2H, CTBP2, ACBD6, ARFIP2, SSX2IP, MAGED4B, PRPF31, FBXL18, TPM3, YJU2, SFN, STX5, ENOX1, BATF, CDKN2C, ZNF212, CCDC42, RAB33A, IFRD2, CASP2, BRCA1, PARVG, ZNF148, TRAF6, PIN4, NPC2, SERF2, PMCH, CARD9, TEAD4, MYD88, AARS2, TNS2, TFIP11, SIK2, AKT1, CASP9, CHMP6, RPA2, MRPL53, ATF3, USP53, BAD, KPNA6, PTK2, DAZAP2, GPRASP2, TRUB2, PRCC, PRR14, HLF, CA8, WWP2, KRTAP1-5, DDIT3, CCHCR1, PEX3, EBF1, STK25, FHL3, ORC4, SPMIP8, THEM5, GINS3, S100B, DCUN1D1, RELA, DVL2, BIK, UVSSA, PAPSS1, IQGAP3, MEOX2, GGA2, DNM2, EAF1, MMP2, CRAT, HNRNPH2, SCNM1, SDCBP, SMYD2, ATF6, LMO1, MRPL18, NUDT4, CCDC92, KIF16B, NUDT14, SPAG16, NSG1, SYCE1, SCYL3, MRPL43, ZC3H7A, NRF1, MED20, CAMK2B, MRFAP1L1, CANT1, PRKAB2, TSSK4, ERG, PCGF1, ZNF610, LENG1, ANKRD22, ASB13, ZNF317, JADE1, BIN3, CTBP1, CPLX1, PIK3R1, RARA, PSMD5, MRFAP1, SDCBP2, CXCL13, S100A1, CNOT7, KCNE4, MCM7, BNIP3L, REEP4, BTC, DBN1, SEMA4G, BOC, POLK, KLF3, NDFIP1, PLAC8, UTP14C, ZC3H12A, BCL6, ORM2, FAABTP, BNIP3, LASP1, ASS1, S100A7, APOOL, ADAMTSL3, NFE2L2, INMT, GTF3C6, PPIH, PSME3, VAMP3, BAX, PAGE2, PSMC2, RTL8A, LGALS14, QRICH1, CANX, TNFSF10, STK11, CDKN1A, NFE2L1, CCNG2, CRX, MRPL12, CHCHD7, PPP1R16B, TFPT, GINS2, ARL6IP6, ZFC3H1, ARHGEF9, RND2, LCP1, TFEB, PIAS1, NTF4, WT1, NTAQ1, CSAD, GPANK1, PPP3R1, TMEM80, PDE4DIP, SHMT2, FAM161A, NEFL, ADRM1, IHO1, DNAJA3, FXYD5, PEX19, NUP37, CCND1, CDKN2D, MAPRE2, CDK4, B2M, CABP4, SH3BGR, SACK1B, HSD17B14, DCP1A, CEACAM3, PPIL1, ZFYVE19, SH3GLB1, XRCC5, MARCO, CSRP3, MED29, TFCP2, CCDC24, ZNF581, HOXC8, MED1, ZNF410, ITGB1BP2, VENTX, SP100, SNRPB2, RIPPLY2, VWC2L, GLRX3, RPL22, LCP2, DDB2, LSM2, PICALM, LNX1, NCOA4, KLHL12, RBPMS, CD151, GOLGA2, PDHB, LSM3, BCL2L1, POGZ, FTH1, SIAH1, MTUS2, S100P, ZNF844, CCL13, HYCC1, DRAP1, PARVA, FOSL2, H4C3, KASH5, ATP6V1D, MLST8, NDUFA5, PHLPP2, ARF1, STN1, MYL2, DFFA, CDK6, MED4, OTX1, PDGFB, PPP1CB, AFF4, BTG1, TNFSF14, CRK, CREB3L2, MGRN1, NANOG, ARL14, AKAP8L, RAB25, UBE2G2, ARL2, NUP62CL, KHDC4, RBMX, MAP2K6, FOXP1, MDFI, ZBTB16, STX4, PPP1R8, ZNF331, POP7, PSG9, ATP6V0D1, PPM1G, RAB6B, MAGEA1, AQP2, IKZF3, WDR62, UBE2C, CRTC3, CALN1, VILL, NMI, PCM1, UCHL5, LFNG, NUP58, PURG, SCAMP2, EHBP1, GCDH, CCNDBP1, DZIP1L, POU2F2, KAT5, SIPA1L2, EDC3, ATM, HIBCH, SRGAP3, CXCL1, PTGDS, TM4SF4, PSMF1, PNMA1, TTC23, LBH, TP53, PAX8, COPS5, MLX, PLXNA4, GRAP2, CLDN14, NFKBIA, TBC1D22B, PRKCZ, SSBP2, TLE5, HDAC1, MORF4L1, BCL2A1, DNAJC5, HCLS1, GMCL1, BYSL, TSG101, MITF, EXOC8, MCCC1, TCL1A, FOS, MLH1, RNF146, SNX9, CBY2
Column: MSB-12-863-s004.xlsx-Table_EV2_CVA_interactions-Unnamed_1
Caption: space with the union of the HI‐II‐14 and Lit‐BM‐13 datasets, Rolland et al, 2014; **Table EV2**  Table EV2  Click here for additional data file

Genes (1152): REN, CAPNS1, RAB11FIP2, MBNL1, APOBEC3F, OCRL, SH3YL1, ERAP1, RCAN1, CCNJ, WDR93, VAMP3, LCE1D, ARL6IP6, KLHL33, VHL, GALE, PSME3, MRPL54, CHN2, MRPL53, ACSS2, ANGEL1, SDCBP, SLC28A3, ABCF1, USP22, PRKAB2, CXCL13, ZNF350, COLQ, POU2F2, ZC3HAV1, SKA3, TDRKH, ZNF529, NXPE3, FEN1, BATF, NUP35, UTP14C, PTPRS, PPP1R1A, SRCAP, FOXP1, PRKAA1, SAA2, GFUS, BOC, FABP5, NDC80, EIF3K, ALG11, ZNF512, BSCL2, CD2, LAMP2, MDH2, PDE4DIP, ZBTB16, PSMB2, TACC2, PIK3R1, SLC14A2, FOS, CEP55, SLC2A7, TET2, GABRE, CHRNA6, WDR62, NECAB2, BTG1, NQO2, PEX3, ARHGEF17, MRPL14, ABT1, ITK, CXCR2, KANSL1, PSTK, UIMC1, TAF5L, AXIN2, ARF1, MKRN3, FRMD1, HSD17B14, DCAF7, SATB2, NAALADL2, NECTIN2, ADRM1, PCDHGC5, CEMIP2, WDR41, TCF7L2, PDGFRB, MYO18B, DEFB115, SLC16A4, ROPN1, FAM135B, PIAS2, GOPC, SLC7A2, TCF19, WASL, POGLUT1, CLSPN, LRRC14, GYPA, SFXN1, AIMP2, P2RY6, LMBR1L, CDKN1A, EMILIN1, PPP1R18, EZH2, TNNT3, CNN1, FOXP2, BRCA1, LAT, RETREG3, SLC31A2, ADAD1, IL2, SNRPB2, ITGA2, DAXX, TFIP11, NTAQ1, ADRA2B, ODAM, MAX, DDX39A, FOXH1, GADD45A, ARSA, GALK1, MAGT1, MTCH1, L3MBTL3, SLC25A21, CTNND1, ARHGAP26, SFN, GIMAP8, RELT, FAS, ERC1, GLRA2, CCNJL, SRGAP3, SPATA18, HDAC1, DBN1, CYLC1, CIRBP, DDB2, RFC5, UBE2I, ZFYVE16, FLI1, LPIN3, PEX19, KRT26, STK11, ZNF236, NARF, CYBB, QKI, IKBKE, SH3GLB2, RBFOX2, ZNF132, CLIP4, MOV10, DCAF4, SDC4, PLEKHG4B, KPNA6, XKR3, RNPC3, NDUFB10, HMGB1, FCRL4, KRTAP13-1, RABL2A, LPCAT4, MTFR1, NCBP2, TMEM25, CACNA1C, BYSL, POLR3GL, SLC35H1, LNX1, CHRNA3, WNT4, SLC30A8, RNF113A, CDA, MAPK8IP3, MACO1, SH2D1B, FANCB, BRD3, MLST8, U2AF1, DNMT3A, SLC39A6, PMPCB, SDCBP2, FHIT, VLDLR, TXNRD1, DR1, ANKHD1, P2RY10, FLNA, COMMD1, ARMC1, LNX2, MPHOSPH6, GATAD2A, TMC1, SMCR8, MIA3, LMNA, TTLL6, RAD23A, LGALS3BP, PLA1A, MCEE, GMPPA, RBBP4, NIBAN1, ANXA10, ORC4, KDM3A, SEC23B, FGF8, HLA-DMB, CCDC47, RINT1, FBN1, PALMD, DOK4, LSM2, BCOR, UGT1A4, MCM2, NOP16, AGO3, PHF20L1, GABRA4, GSTA4, COG3, NUDT2, SLC32A1, FKTN, CASP9, HLA-A, MYH6, BRMS1L, TRMT61B, CXCL11, WIF1, NFE2L1, LASP1, YJU2, LYSMD3, BAG5, LMBR1, CRIPT, PSTPIP2, EPX, SKA2, STAC3, DCTN6, VAMP5, LCE3A, DSP, CNBP, RIPK2, CCNH, CNOT6L, PSMC2, NR2E3, PLCG2, WWP2, CDKN1B, S100A1, ACBD5, URGCP, VAV1, IMPA1, TBC1D1, SYT16, MPPED1, CANT1, GALNT4, IFRD2, CXCR6, STARD13, P2RX5, RGS9, MAPK7, SUPT4H1, HTR3D, INPP1, TOM1L2, PARS2, LGALS14, IL21R, ADORA3, FEZ1, CCHCR1, MLH1, SLX4, RGR, SMAD4, STAMBPL1, AGBL4, EMCN, AGT, KDSR, FGFR1, FIG4, RELA, TCAP, UBQLNL, SMAD1, MTUS1, CLVS1, ZGPAT, PCDHA6, TPM3, TTC3, HSDL2, ZG16, CDK2, DCST1, PFDN2, CLP1, ANGPTL7, ITLN2, CEBPE, ACVR1, CRTC3, FGF1, CDKL5, KLHL6, SRD5A3, GABPB2, AOC3, ZIM2, MED4, CCDC121, OR10H2, AKT2, YPEL4, PMS1, SARNP, BRD4, RNASE6, BTBD2, PEX11B, ACOT7, PPP3R1, CTBP2, CHL1, ERLIN1, PTK2, MASTL, IL36B, RAB3IP, CBS, RBPJ, SNX32, ALDH3B1, MCM5, FANCG, FAM3C, EAF1, H2AZ1, OR4C45, CPLX3, KRT24, GNL3L, CMC1, APOM, WDR5, BTRC, SLC41A2, CPNE4, PICALM, TPX2, OR7C1, KRT38, ANXA1, BNIP3, NTN4, TSTD2, KCNS3, SLC38A5, DPF3, CGA, ZNF689, S100A7, DNAAF11, BLOC1S6, DPH2, EFCAB6, MSH2, PTGES, BTC, PIN4, SLC48A1, CYP1A2, CADM3, TCF3, FGFR2, TTC29, DYNLT2, CASP7, PRPF18, SH3GLB1, DDX49, TCL1A, USP10, GK, GARIN6, AFF4, KRTAP4-11, TEX11, MPZL3, MYL12A, MAK16, PSMD2, RPL24, NTSR1, SIAH1, ABCC11, CREB5, MTUS2, DISP3, LSM3, MRPL43, GRAP2, CA2, H1-2, ATM, B2M, SERPIND1, TEAD2, MYO6, CD151, ESRRG, GTF2F2, DVL2, PMP22, MYB, ALOX15, MIIP, HDAC7, UFC1, CRK, ZNF322, SLC30A2, CCNG2, ABRAXAS1, DLX4, C1QTNF9, ZFP36, EIF3I, LIN37, MELK, MEF2A, SKP1, SUPT3H, SNX31, DUSP12, SNPH, RAF1, GATA1, ZC3H18, HSFY1, FHIP2B, SKP2, IFNL1, L3MBTL2, FLT1, KIAA1143, MMP8, IHO1, ZCCHC10, VEGFA, CDK4, SFXN3, RPS27L, PLA2G10, PRKAB1, CSK, CRX, ST3GAL3, IL12RB2, ANXA5, IL22RA1, HNRNPH1, DNAJC15, PDCD1LG2, GPC5, TNNC2, NHERF1, GANAB, AMMECR1, LCP1, SLC36A4, LYPLAL1, PRAMEF17, ZC2HC1A, NAPB, TM4SF4, BAD, SGK3, LCP2, HJV, JAKMIP2, CGN, ZNF420, BCL7A, KCNA10, GRIK2, CBLB, HPCAL4, CREB1, KHDC4, APOL2, RARA, KLHL12, ARNT, COL23A1, NCOR1, BEND7, NDRG4, ANXA2, NUP153, RBM4, PUS10, PAX8, SLC60A1, LARS1, HELB, EPHX4, MAGI2, SIPA1L2, PLPP1, GPANK1, CCT8L2, PPIL3, LEPROT, PODXL, CCT3, CYTH4, ANXA9, UBE3A, DDX55, TIGD4, PSMD5, ZNF526, ELF1, PLCXD1, PELI1, CKB, GNB4, TRPM8, SHMT2, BRPF1, CDHR4, NEK5, RACGAP1, VPREB3, NOD1, ADAMTSL2, PTCD1, CHRM5, ZDHHC12, CCND1, BAP1, CDKN2D, TSNAXIP1, HMGA1, TMEM255A, WNT3, CHPF2, RTN2, COPG1, SLC35E2B, SLC35G2, KCND2, TLE5, OTOR, BUB1B, ARL2BP, RIMKLA, NDUFV1, TRAF6, LRP2BP, MLLT11, SRSF2, PARD6B, RSL24D1, SRA1, SPPL2C, PTGR2, GLT6D1, ZBTB1, ACBD4, FAM90A1, PIAS1, CTCF, GCDH, STAG2, RTN4RL1, BUD13, DOCK6, HSD17B7, PGAP2, SHLD2, GRM8, SULT1A3, MDM4, TRIB2, VEGFD, OR7A17, ABCA1, TIAL1, MTA1, TAF6L, DNAJC24, FOXR2, RHOC, AGR3, PTPA, DDIT3, CD302, MAP4K2, ZCCHC9, RBM3, SCNM1, PCNA, TEAD4, DCC, ITPA, ZNF165, SAFB2, RARG, TMC7, SEC13, GMCL1, LILRA5, LEF1, CAP2, LHFPL6, HLA-B, CDHR5, GGH, PRRC2B, RBM15, PDGFB, CCND3, CNOT7, UGGT2, TAS2R31, CTNNA3, OPN1MW, NCAPH2, GNRHR, ZNF331, PAX7, SMAD3, RGS7, NFIB, DCP1A, PGA4, AMOTL2, PEX14, PDHB, GATAD2B, STRADA, KPRP, NCAPD2, FABP7, SEMA4G, ASB16, RAN, CDK15, WWC1, IGK, DEGS1, SYT6, RAD51B, ARMCX4, FOXN4, HYKK, MRPL12, ZNF581, MCM7, BCL6, CACNG1, VPS4A, ISL1, DZIP1L, MED1, OMD, CRADD, SLC19A3, KCNJ2, COG6, ENPP1, MCCC1, TRAF1, PCDH17, CENPM, PYCR1, ACTN1, KHNYN, TRIM39, PCDHGA10, FABP4, TP53, ZFP37, ANK1, DEUP1, MYL1, DAGLB, SELENBP1, BCL10, MFAP1, CXCL1, ERBB3, TMPPE, FUBP3, SSX2IP, LGALS7B, DRAP1, CHN1, SENP2, PNMA1, GTPBP10, IGDCC3, POLR2H, KCNE2, RBPMS, XIAP, ZFP36L1, EXOSC1, TMEM161B, NRF1, NAT2, NFYA, TIRAP, MORN3, MAGED1, LRRC46, SLC16A10, LRRCC1, BMP5, AGL, GBA1, ACO1, CBY2, FCER2, EXT2, MST1, RRP12, DEDD, RAB3B, ZC2HC1C, THRAP3, EGFL6, IL2RA, RAD18, ARCN1, SRP54, TIMCC, SLC12A1, ARPC5, IKZF3, BCL2L2, ZC3HC1, MRPS6, SYCE1, SLFN12, STX5, FAM133A, CANX, OIT3, ZDHHC4, SLC39A5, NAA50, ACACA, FBXL18, S100B, ZNF8, VASH1, UBE2K, SPATA13, CHRND, POGZ, ATP5PO, MYADM, IGF2, STX4, OR2S2, ALS2CL, AKR1C3, HLA-DQB1, LIM2, PPP3CA, PIK3R5, GEM, RCE1, ABCF3, GPC3, ICAM3, POLE4, HTR2C, PUM1, EZR, LAMTOR3, MRFAP1L1, PTPRU, COIL, SUPT5H, EXT1, NTM, ITM2A, NTF4, PANX3, PADI6, ACTR3, ZG16B, FAM124A, SLCO2A1, TNFSF10, IL1R2, DCAF11, NT5E, GAS2L2, SETD3, AKT1, SCYL1, CFAP100, NFE2L2, RYBP, SLC22A15, OSM, CTSB, TRA, SERPINB3, ZNF221, CD5L, HNRNPA1, PTPN22, GAS7, MEOX2, MFSD6, MBIP, SLC4A1, MAGEA1, BRIP1, LIG1, ZNF687, AKR1A1, NUP37, IMPACT, CCNDBP1, KLRC4, FAM131B, ABCB7, CREB3L2, ARL2, RDH5, IFIT1, NCAPD3, SARAF, RIC3, NR3C1, ZNF800, TFPT, CCDC14, SLC28A2, PIGN, BIK, RPE65, CCDC7, BIN3, RBMX, ETV5, AFMID, FANCC, SH2D4A, SF3A3, PADI1, WT1, GPRASP2, RAB27A, GMPR, PHF14, ATP1B2, OR5P2, TRAF4, POP7, CCND2, NDFIP1, PELP1, HEMK1, CYP4A22, MAP2K3, PSMF1, EBF2, FHL3, BRMS1, KASH5, IFT74, MATN2, UBA52, EBF1, BCL2L1, NRG1, SPATS2, TAS2R4, FBP1, GTF2F1, ZBTB35, MAP3K13, SSH3, ATF7IP2, THOC5, PROC, SCN5A, PLEKHA1, GRB2, USP1, RPL9, CEMP1, PDE6D, RNF8, RAB41, APOD, DCTPP1, LDLRAP1, GNB1, CERKL, PLXNB1, GPHB5, GINS3, EPHB6, LATS2, SH2D1A, KLF6, ERO1B, BEST1, RASGEF1C, BDH1, CLEC2D, KAT6B, DRD5, RAC1, UCHL5, KRT13, RIOX2, OTX1, PEX16, TRIM69, GCG, GDAP2, DAZ4, FKBP3, CSGALNACT2, MEGF10, TFAP2A, NAGK, BAG4, NOTUM, BDNF, DNAJA3, PIGV, HACD2, PRPF31, NT5DC2, PPP1R16B, MCM10, ABCG8, KLK2, STMN2, FBXO40, DUS2, NEFL, GABRG2, ADIPOR2, NSMAF, PDGFRA, SLC35E3, CA8, PSEN2, AKR1C1, QPCT, TMEM144, STK25, A2M, NUDT4, P2RY8, CFAP36, MRPL35, GATD1, FBXO11, NONO, TTLL4, PBOV1, HABP2, CLEC7A, OR51B2, SUOX, TRAF5, MDFI, ZKSCAN4, MORF4L1, FOSL2, RAMP3, RRP1, ERG, HEY2, SLC41A1, KLF3, RASL11A, NCOA4, KRTAP1-3, SPTLC2, HNRNPH2, KNTC1, NDP, GNS, PPIL4, SCYL2, CHCHD7, CSGALNACT1, SAP30BP, THEM5, ZNF830, SPTBN1, UBE2J1, PER1, CARD9, TIGD3, ZNF670, LMO3, ADCK5, RBBP6, UNC5CL, BNIP3L, CTCFL, HBZ, IFIT3, CELA1, RBP7, NBPF3, CDK13, ARFIP2, CTNNA1, CARS1, YOD1, WHRN, LENG1, KHDRBS2, SUSD6, CATSPER4, NDRG1, GALM, TRIM21, MARCO, CCDC17, TLCD5, CYP4F2, OR10H1, TRMT10B, LONP2, ALG1, FZR1, ERO1A, SLC5A6, ARID3B, SP100, TCHP, RACK1, ZNF365, KLF10, PSMC1, ATP6V1D, MYD88, IGL, MNAT1, AKAP9, ZSCAN16, SLC5A10, MON1B, MAGEE2, HMGCL, CDT1, UVSSA, ATIC, GOLGA2, FAM161A, NAP1L2, UBLCP1, CA1, HSPB7, AP2B1, GRXCR1, HNRNPLL, PLXNA4, MUC7, LRRC28, ZNF772, B3GNT8, HCLS1, TPT1, MC1R, TGM7, CDK6, VIP, SUMO1, CD274, BCAS2, COPB1, CDK18, PTCH1, CTBP1, ZNF410, DENND1A, RGS14, SH3BP4, CASP2, DNM2, MAGEB2, DDX60
Column: MSB-12-863-s004.xlsx-Table_EV2_CVA_interactions-Unnamed_3
Caption: space with the union of the HI‐II‐14 and Lit‐BM‐13 datasets, Rolland et al, 2014; **Table EV2**  Table EV2  Click here for additional data file

Genes (82): HDAC6, NDE1, BBS5, IKZF5, TTLL6, BNIP3, CSNK1D, HSP90AA1, POC1B, CDT1, PIBF1, MAPRE1, CDK6, PPP2R3C, HAUS4, PRKACA, TUBGCP4, LRRC45, PLK1, WRAP73, LSM2, MAPRE3, NEDD9, CEP135, BBS1, MRFAP1, S100P, S100A1, EXOSC1, AKAP9, CTBP1, GMNN, TTLL3, KLF3, SH3GLB1, SARNP, HAUS1, NME7, NEDD1, PLK2, ARL6, SPC25, TUBA1B, ARL2, CEP70, BRMS1, CCND2, VAMP3, LZTFL1, SSNA1, TUBGCP3, TSG101, LDLRAP1, USP37, HOOK2, QKI, DYNC1LI1, BTG1, HAUS7, BCL2L2, SFI1, TPX2, NIN, RBBP4, CDKN1A, POC5, NUF2, CEP57, CDK4, CETN3, TUBA1A, CEP290, PSMD5, SUMO1, TUBGCP5, PLK4, RYBP, DCTN2, CSNK1E, CDK1, IFT20, MORF4L1
Column: MSB-12-863-s004.xlsx-Table_EV2_CENT_validation-Unnamed_2
Caption: space with the union of the HI‐II‐14 and Lit‐BM‐13 datasets, Rolland et al, 2014; **Table EV2**  Table EV2  Click here for additional data file

Genes (88): BIK, TCTN1, MAPRE3, NUF2, PSMC2, PRKACA, IKZF1, DCTN2, TUBE1, TPX2, CEP63, LSM3, EXOSC5, AP2B1, POC1B, CEP76, IFT20, SH3GLB2, HAUS4, HAUS3, ODF2, PRKAR2B, TUBA1B, NEK2, MORF4L1, CNOT7, CDK4, CETN3, POC5, MRFAP1L1, CSNK1E, ARL13B, RBBP8, MAPRE1, CEP70, B9D1, KATNA1, PCNA, CDK5, DCTN3, S100A1, TACC3, CEP55, SAXO6, TUBGCP3, PPP2R3C, TMEM216, RBPMS, TTLL3, ANKRD26, PSMD2, IFT54, PLK1, HDAC6, STX4, GMNN, CEP68, CETN2, USP37, VAMP2, PRKAR2A, CEP89, CCND3, S100B, ARL2BP, TUBGCP4, HAUS1, DCTN1, CEP72, MIS12, HOOK2, PIBF1, NMI, NEDD9, CLASP1, FHL3, LZTFL1, HSP90AA1, HAUS2, CDKN2D, TUBB, BNIP3L, WRAP73, HFM1, AKAP9, BBS5, TUBB4B, SSNA1
Column: MSB-12-863-s004.xlsx-Table_EV2_CENT_validation-Unnamed_3
Caption: space with the union of the HI‐II‐14 and Lit‐BM‐13 datasets, Rolland et al, 2014; **Table EV2**  Table EV2  Click here for additional data file

Paper: PMC4848762 (part 1 of 4)
